Paper: PMC11976430
Source: Rummagene, which extracts columns of genes from supplementary tables. Genes are given as human symbols even where the study used another organism, and not in the table's order.

Column: main.nxml-Table_1-Receptors
Genes (31): BNIP3L, CHDH, RETREG2, NLRX1, PEX14, CALCOCO1, RHOT1, ATL3, NR4A1, PHB2, FUNDC1, DISC1, CCPG1, ATAD3B, ABCD3, TRIM13, PJVK, AMBRA1, PEX5, ACAD10, SPATA33, SAMM50, FKBP8, BNIP3, NUFIP1, RETREG3, RETREG1, MCL1, TEX264, GAL, SEC62
